Paper: PMC5969913
Gene lists read by software from the paper's tables and supplementary files (Rummagene). Names were converted to human gene symbols, whatever the organism studied; row order is not kept.

Column: v1.xml-Table_1-Gene_symbol
Genes (26): ACAN ADAMTS4 ADAMTS5 ADIPOQ APLN BMP2 CCL20 CCL3 CCL3L1 COL1A1 COL2A1 CXCL1 CXCL3 CXCL6 CXCL8 GAPDH IL1A IL1B IL6 LEP MMP1 MMP13 MMP3 MMP9 RETN TNF

Column: v1.xml-Table_3-Gene_symbol
Genes (25): ACAN ADAMTS4 ADAMTS5 ADIPOQ APLN BMP2 CCL20 CCL3 CCL3L1 COL1A1 COL2A1 CXCL1 CXCL3 CXCL6 CXCL8 IL1A IL1B IL6 LEP MMP1 MMP13 MMP3 MMP9 RETN TNF
